Gene lists read by software from the paper's tables and supplementary files (Rummagene). Names were converted to human gene symbols, whatever the organism studied; row order is not kept.

Genes (71): ERBB2, TNFRSF19, BMP5, CRKL, PRKAA2, CISD1, EFNA2, CRY1, TF, RPRD1B, SIPA1, ASZ1, NCOA6, MBTPS2, ADAMTS12, ZNF335, VNN1, NHERF1, KRT18, DLG1, CRHR1, PRMT3, JAG2, RASA4B, NME6, HOOK3, TFEB, GABARAPL1, SOX3, ABL1, OR4Q2, TSPY2, RHOQ, CDH1, COX15, VPS9D1, RAB10, SNCB, CCAR2, CAMK1D, AXL, KCNA3, MAP3K13, CSTB, MAT1A, CDC42EP3, LPAR1, PGAP1, PSMA4, LRRC4C, SMAP2, DNAJC21, VPS35, SNX16, AP2A1, DPEP1, RB1, H1-8, NKIRAS1, MYH10, PGR, ZNF649, STIM1, ACR, CACNG7, SOST, PLPP1, ZDHHC23, MAP3K20, RELA, CD163
Column: pone.0200003.s006.txt--Unnamed_1250

Genes (73): KHDRBS1, NR1H3, MAPK3, ADK, DUSP5, DYNC2H1, NRK, HIF1AN, RAPGEF3, BICDL1, GPHRA, CCL15, GABRA2, NHERF2, CD84, DAP3, SHTN1, TLR3, APOA2, XCL2, KAT5, HES5, MMAB, TUBB6, PIBF1, EPOR, P2RY1, TBC1D12, MRGPRG, FES, GAREM1, ATG4D, SPHK2, BBS2, RAB39B, PRELP, RAB23, SLC6A3, KLF10, ATP5IF1, ATP6V0A2, RGS16, HNF1A, HDAC6, FOXC1, MYOCD, PDE7A, FAM20A, SNRPB, GPIHBP1, UBE2S, MBNL3, ADGRL1, HRH3, ERBB3, ZBTB7C, ACAT1, NLRP2, CDK1, ITGB3, FSD1, SHISA9, WEE1, MLYCD, MTO1, PDYN, TRAP1, CHCHD3, HERPUD1, PSMA2, PLN, PAK2, PIK3CB
Column: pone.0200003.s006.txt--Unnamed_1251

Genes (72): UBA52, PHYH, DROSHA, DNAJC5, CCL3, CYSLTR2, PRM3, MSRB2, CARD9, GSTM2, KCNMB4, FES, MKKS, HFE, HLA-DRB1, SYT16, MTA2, SPINK13, TSC1, KATNA1, IL2RG, BAX, RAB1B, RER1, MMD, SREBF2, SP7, HTR3A, YWHAH, FBXW11, ALDH3A2, HLA-A, DGKE, ZNFX1, SPG7, FLOT1, DNAH17, CD3E, SLC30A5, ATP6V1B1, OR2AG2, S100A12, MBD3, HMGB1, PDIA4, TMEM63C, BCOR, XCR1, FEZF2, RAPGEF2, FAM170A, MAPK11, KIF26B, ENTPD2, ZNF365, NR3C2, IFNA16, INSL3, SNTA1, CA5B, RTN4RL2, PSME3, PHIP, ECI1, SMURF1, ACER1, KRTAP24-1, ABCA1, IARS2, CCDC88C, HIPK2, SLC25A22
Column: pone.0200003.s006.txt--Unnamed_1252

Genes (73): NR4A3, SPATA19, IL23A, PSMB5, ZNF280D, RRAS, MARCO, MAP2K3, GPLD1, FGD5, SLC30A4, PIP5K1A, SCN1B, MUCL1, NODAL, OR5A1, TRIP12, TBC1D17, SCN5A, GRIP1, CCN2, CSF2, PIK3C2A, GDF9, ABLIM1, NPY, ZDHHC17, TIMM23, AASS, TNRC6A, KCNK2, SLC1A3, DEFB108B, WNT1, AK3, GABRG3, CASP1, KIT, TRPV4, GBF1, HYAL2, CYTH2, MRPL22, OR5M10, BRAT1, PDSS2, SPEM1, NKAP, RANBP1, KRTAP25-1, TXNL4B, TMEM119, PYGL, TGFB3, PHPT1, CCNK, BPTF, KAT7, ASTL, BHLHA15, NAPEPLD, IQGAP1, ARIH2, FABP1, IL17A, MYC, MAGEA2, HSPA1A, LDB1, CLRN1, CRTC2, FAM3B, PRDX5
Column: pone.0200003.s006.txt--Unnamed_1253

Genes (72): KL, PAWR, IL12B, PROP1, TRIM6, CHIA, GSTM3, SMAD7, IFNA16, HGS, TRPV2, CD74, PKP2, PPP2R5B, SEC16A, TWF2, IL4, MIF, TINAG, HS6ST1, RAB11A, KCNH7, SPIN3, PKD2, FGF13, ADRA2C, HERC1, UBE2E1, B3GAT3, ST8SIA6, SOX11, OR5M11, GCN1, MOGAT2, AKAP11, NUP88, ATP6V0E2, UPRT, BCL10, EIF2S1, MAP3K20, EXOC8, MX1, SPTB, IL18BP, MAPK1, TPD52L1, MAP3K5, SERHL2, PLK1, TP53INP2, ALDH5A1, CDKN2A, CHKA, IL1RAP, SYK, FCER1G, SLC20A2, WASL, CARTPT, KHDC3L, ELMO1, CTBP2, CHRNA2, B3GNT8, TRIP12, ZNF280C, SLC3A2, ZNF750, AGBL5, ELMOD2, OR1F1
Column: pone.0200003.s006.txt--Unnamed_1254

Genes (71): KCNG4, EP300, OPCML, CHIT1, RABEP1, GJB6, USO1, MTRF1, AXIN1, NPPA, PRKN, PPP1R12A, HTR1E, IGFBP4, OPRK1, CCL20, LMNB2, PRPF8, DRD4, UQCRB, NR4A3, RBSN, PTPRM, KCNE5, RBM3, CD19, BACE1, RCC2, PIWIL4, CSF1, SUFU, GUCA2B, SYT15, SLC26A1, DHFR2, PRKCH, TSHZ3, GTF2H2, TMEM203, RNF8, SLC44A1, JAK2, RND2, CDC42EP4, RAB34, UGT1A4, EDN1, RNF38, XPO4, STEAP4, TERT, HAPLN2, BRSK2, OR52E6, DRC1, MYC, RGS19, BARX2, KIF20B, AVPR1B, SMAD6, CDK1, POPDC1, NDEL1, MYO16, FANCM, TTC21B, LTB4R, CIDEC, TLR3, SERPINB13
Column: pone.0200003.s006.txt--Unnamed_1255

Genes (72): NLRP6, CCL18, FOXP1, BCL3, PSMB11, SLC39A7, TCF12, GPR55, NSMAF, GSR, OR6C2, OXT, CNOT11, WWOX, NR4A3, STRADB, CYP3A4, PXK, LRRC47, DHODH, GRIA4, IFT46, RITA1, ARHGEF19, CARTPT, FBLN1, SYNJ2BP, ZC3H12A, SLC35D2, AHSG, TCF7, DAZL, FYCO1, CYFIP2, CACNG5, UBOX5, SHTN1, F2R, ANKMY2, PSAP, KHDRBS1, TXLNA, FGF10, TMPO, C15orf62, CAV1, DLG4, NDUFA2, BMF, GOLPH3, EIF2AK2, NUP214, CD2, BMP7, UGT1A7, CPAP, SKI, SMO, RAD51, VPS35, RELA, SESN2, IFT172, ABCG2, CHADL, SHARPIN, OR6S1, SERPINE3, DDX27, KIF26B, SCN4A, GCKR
Column: pone.0200003.s006.txt--Unnamed_1256

Genes (72): DTNBP1, PBLD, HES1, PLA2G2A, JAK2, PRKCA, UTS2R, SYTL2, SMARCA1, MYL5, AQP10, NFATC1, NPR2, UBE2U, GABRB1, PDGFB, INPP4A, PTPRB, CBLN1, BMP5, CHRNB2, S100A7, RARB, GPR151, LY6G6D, MSH4, COQ7, PSMD6, TGFB3, ABI1, CTSK, ADAMTS13, MTNR1A, RIMS1, ABCF3, SPIRE2, ATG13, STK4, CDC6, RXRB, ACTN3, CPT1B, NFIB, GRM6, TMEM167B, RAC2, TRIM24, GATA1, WNK4, CHID1, CARD10, L3MBTL1, SLC12A5, CREB3, MAGOHB, JUP, SOCS1, DARS1, PIGT, TENT2, ROBO1, CYP2E1, PGLYRP1, IL3RA, TP53RK, MICALL2, NQO1, HBEGF, TEX15, NRG1, SPRED2, PSMD7
Column: pone.0200003.s006.txt--Unnamed_1257

Genes (73): ATP6V0D2, RTN4RL2, MACF1, PRKN, PPARD, EIF4EBP2, EGLN1, LYN, DRD3, RTN4RL1, SIK1, CNTN4, PLPP3, AMACR, QRSL1, RASAL3, ANXA1, KRTAP3-3, PITX2, CSH1, HRG, PTPN6, GATA5, CCND1, EPS8L2, TNFRSF14, KCNJ11, AP2A1, NT5M, CHRND, OR13F1, WASL, PSMC2, ABCB4, TECR, AGRN, ATAD5, EIF2AK2, SLC17A5, CELF4, ZFYVE16, WNT4, ATM, PLXNA3, PNPLA8, OR8B3, NR2E1, EPYC, ZC3H12A, NKX2-6, FGA, NR3C2, CASQ1, IPO5, TGFB3, TRAF6, CTNNBL1, TBC1D9B, NR0B1, DEFA1B, GTF2H2, LILRA4, GRIN2A, SEMA6A, ACE2, SIVA1, USP17L2, AGPAT2, FLT1, FIGLA, CDH3, NISCH, DNM1L
Column: pone.0200003.s006.txt--Unnamed_1258

Genes (72): SLC10A4, ZNF263, FARP1, GRHL2, CYP24A1, RASSF1, OR2G6, HCRTR2, PPT1, AVPR2, SPATA7, RGS2, HSP90AA1, SFN, EPHA8, GZMB, RPL27, NUP37, CALHM3, ADAM8, NUDT12, BGLAP, IFNG, NCS1, GZMA, ADCYAP1R1, PRNP, PSMD10, FANCI, RAB33B, CNIH4, WIPI1, FN1, SHFL, SCO2, DDIT4, SLC52A3, SRC, LGR4, AP5Z1, CEBPA, SNX4, ADCY2, IQGAP3, CASP3, TNFAIP1, AKT1, MFF, CEP55, MDK, NR4A3, MMP13, TGFBR2, CUL7, HNF4A, CDK6, CPT1A, RBPJ, SLIT2, GATA6, SOX9, CCN2, CPNE1, TWIST1, SLC25A5, KPNB1, CAMK2D, CEP97, CYP19A1, PIK3CA, EBF3, TNRC18
Column: pone.0200003.s006.txt--Unnamed_1259

Genes (73): RCBTB2, SLC17A3, SYPL1, PFKFB1, MAP3K5, NELL1, GGA2, TRIM9, POLD4, ETV1, PDGFA, DCAF6, NUSAP1, CTC1, SLIT3, ZNF385B, IFNB1, USP21, ZP4, TBX1, MAP1LC3B2, NUDT16, RRP36, PSMA1, NUP133, ISLR2, GSN, EIF6, DSCAM, TDRD1, VPS33A, ECM1, BAX, AIF1, TAS2R41, ATP6V0D2, MRPL19, PPARA, SLC5A10, SGO2, CEP89, DNASE1L3, WNK3, PEX1, TACR3, SRPRA, LEO1, LDHB, PTGIR, PLAA, PTH, PLXDC1, NPHS2, CD28, FBXL2, SMC1A, MMP19, CAPN1, HIF1AN, PHLDA1, RBPMS, CRABP2, NRP1, MLEC, EGFL7, ATP13A4, CDKL1, LHB, SLC35F6, RAX2, SOX8, B3GNT2, TNNI3
Column: pone.0200003.s006.txt--Unnamed_1260

Genes (72): SOCS1, NTN1, SLC9A1, XCL1, KYNU, NR4A3, SPRTN, TMF1, SEC62, ADK, COA4, PTCH1, NMRK1, CARMIL2, CORO1C, WDR43, HAP1, CCL24, DDX4, HSPA9, KDELR1, GREM2, SLC10A1, CDC45, JDP2, CHRM1, PKN1, TICAM1, ITIH2, USP18, KCNN4, CAT, TLR2, HSPA1L, SH2B1, ROCK1, MAPK13, SYT11, BAZ1B, DNM1L, SFRP2, L3MBTL1, OR10K2, MYO7B, PAWR, SIPA1, STAMBP, GPR150, AACS, USP27X, GUCY1B1, PRKCZ, FAM20B, CNGA4, RASAL3, PPP1R16B, SOD1, FLT1, HDAC5, HDAC7, YIF1A, ESR1, BNIP3L, ZEB2, CLEC3B, CDK10, HNRNPLL, GRB10, SPIDR, PRDM1, CCL5, FOXE1
Column: pone.0200003.s006.txt--Unnamed_1261

Genes (70): IDO1, RPGR, IMPDH2, CFTR, TRAF6, HIP1, NEDD4, FGF16, UBC, CXCL3, WDR19, PRAMEF20, NOG, SEMA3C, PIF1, UQCRC1, CD28, PLXNB2, PGRMC2, S100A13, PARD3, GPX3, ABL1, MYL2, SEC13, PRDX1, CDK5, SACK1D, MDFI, CARMIL2, DPH2, NPHP3, LIPE, DMBT1, SHISA5, AK9, AP2A2, MIMS1, PSMA8, CDK14, GPR153, CDKN1B, ATP5MGL, TIE1, MAP2K5, FRZB, METRN, VIM, POLN, FBXW5, COA4, BCL6, SNIP1, WEE1, FBXO6, UPF1, ALDH1A2, ADRA2C, ATP10B, IL13RA2, PLCZ1, CHRNA4, ARHGEF25, ROR2, ITGA8, BRAF, CAT, GPR27, GPD1L, CHD4
Column: pone.0200003.s006.txt--Unnamed_1262

Genes (71): TRIM5, MED16, MTERF1, DRAP1, RLBP1, GPI, PGLYRP2, SMAD3, FGFR4, DEF6, HYAL2, RPS26, KCNC2, SLC16A1, ARHGAP29, ARNT, ARID1A, SPAG17, XRCC6, BCL2L1, POLA2, PEAK1, OR3A2, NPNT, ANOS1, PDE4D, MEIOB, FOXO4, CAPN2, CTSH, CPT1C, CORO1A, LRP6, ATIC, CEP43, RPRD1B, ALG9, TSPY8, LYN, TRIM62, CETN1, HHEX, PRAMEF5, PTPN5, SMAD9, CD151, CDH1, HEXB, ASPN, DAB2, AGTR1, NUP155, ATG7, RAB3A, TPP1, RPS13, CYP1A2, EDA2R, RAPGEF2, PTH, SRPX2, CSF2, FBH1, SC5D, KIF12, MMP27, EPHA1, STAT3, LONP1, IRAG2, UQCR11
Column: pone.0200003.s006.txt--Unnamed_1263

Genes (70): INSL3, BCL2L2, RAC1, SUDS3, FGFR1, GBX1, NUMBL, AURKC, ABCC8, ACADSB, ATP9A, PKD1, GALR2, ESR2, TBC1D10C, BCAP31, DLX2, CDKN2A, HES2, CPT1A, CLIC4, PLAT, NYAP1, CCL2, FABP4, STX19, RAB12, DAB2IP, CEBPA, FBXO31, MAST4, P2RX1, TAB3, TNNI3, GAL3ST1, FKBP1B, LANCL1, IL26, OVOL2, LARP4, UBB, DNAJC3, TLR8, F2R, RYK, PIK3CD, PTBP1, DNASE2, GREM1, IKZF3, HOXA5, DNPEP, ASIC4, CAV2, AP3M1, TBX6, PDCD6IP, PNP, NFKB2, DRD4, IL2RA, PSMD10, OR7E24, SCO2, CERS1, APOL1, GUCA2B, BID, ME1, KIT
Column: pone.0200003.s006.txt--Unnamed_1264

Genes (70): RPS16, SORBS2, HLA-DRB4, MMP7, RNF149, TNFAIP2, ENG, WNK2, GDF9, PLK5, RFXANK, DMTN, SLC26A4, ADCYAP1, KCNG4, DENND2C, DUSP22, MAPK8IP2, STING1, LIPC, CADM1, NSD2, MLNR, NONO, CASP3, MAGI2, SLAMF1, PTK6, ITM2B, APOB, TAC1, KIF23, STOM, KIF5C, OR4C5, SSH1, MYL2, TIAM2, ANAPC11, L3MBTL1, NME8, AR, GPR183, CDH13, TAC3, ADPRH, GFRA1, SPATA16, VEGFA, OR9G1, DENND2D, MYOF, DLGAP5, ZNF830, GDF5, HADH, PDXP, ERO1A, APCS, CCHCR1, SIX4, ARHGEF2, CCR2, CBR1, BST2, FIGNL1, NEO1, PTK2B, DBN1, FGD1
Column: pone.0200003.s006.txt--Unnamed_1265

Genes (71): MICAL3, ADRA2A, APOB, ZNF292, NIT2, PAK1, INPP5D, SLAMF6, OR11H4, EIF3F, MTX2, CRLF1, TOB1, PSMC6, MMP16, PERP, PIK3C2G, NOS3, CYB5R4, TAC1, IL10, MRPS25, PIGT, ITSN2, BLOC1S3, GRIN1, SNW1, CDC42, C3, HSP90AA1, MARF1, FBP2, SDC1, GPAT4, CISD2, RUNX3, ECE1, CAV1, PTPN6, ATP5ME, DRC11, UBE2V1, VWF, RDH14, PTEN, LDHA, ADIPOQ, ZFHX3, TPT1, SFRP4, ZNF830, CXCL10, PDE4D, OVOL2, SNX30, WDR43, SACK1D, GPR62, AGPS, RPRD1B, HLA-DRB4, TIE1, YTHDF2, INPP5K, CITED1, PICALM, GRTP1, RPL36, NPR1, EPPIN, NKIRAS2
Column: pone.0200003.s006.txt--Unnamed_1266

Genes (70): MBD3L3, VWC2L, NTN1, SFN, RASGRP1, WDR19, RPS3A, XRCC6, TOR1A, NPC1, MAGI3, GAL3ST1, GK5, PKHD1, STK25, MYF5, BRCA2, TXNDC11, BMP2K, IFNAR1, MMP13, AKT2, GPR152, CASQ2, ETS1, SAP18, ECHS1, AQP3, PTPN22, SLC5A5, ARPC1A, KRT6B, MLXIPL, CLEC7A, RGS12, RPL26, ACSBG2, ARHGEF5, IRAK2, PPP1R27, CBX5, DNM1, YOD1, PLXNA3, MSMO1, CDK2, CAMSAP3, KDM5A, TOR2A, MAP3K7, OR52E8, EIF2AK3, LAMP1, SOX10, CARD10, GSTK1, GUCA2B, NRG1, CLIC2, DNMT3B, MYH14, WNT7A, IL10, MAN1B1, HILPDA, TNFRSF6B, HRAS, TTLL10, AATF, DPEP1
Column: pone.0200003.s006.txt--Unnamed_1267

Genes (67): ANKRD27, GNB4, PRSS3, COX11, MTCH2, LGALS1, GPR87, SUPV3L1, GRM3, AKT1, NCAM1, RPL39L, HOXA9, FGF8, RAB3A, DMD, NAPRT, CCL19, DDIT4, AVIL, TRIM13, DDX42, DAB2IP, C3orf52, KISS1R, TEC, MBD5, TRIM38, MYF6, DAZ2, CYP2D6, RCC1, SSTR4, MACROH2A2, TRDN, ATP2C2, GRK1, ANXA6, FBXL19, FZD5, H4C2, PDE6G, AXIN1, ITGA2, IPO5, EPGN, RSPO1, DUSP7, CGB2, RHBDD1, TNFRSF1A, PPARA, KDF1, EXOC6, ROMO1, CHD5, DYNLL2, SQSTM1, XAF1, CPAP, CALU, KDM1A, KRTAP6-2, IRAK1, BLOC1S3, EREG, P2RX7
Column: pone.0200003.s006.txt--Unnamed_1268

Genes (70): ZIC2, RACK1, RUNX3, TNFRSF18, H4C16, NLRC5, OR6K2, SALL1, POLR3D, RTF1, ARL13A, RNF169, CDC45, RHOF, GABRB1, COA6, BDKRB1, TIRAP, HES1, GTF3C4, SEC22A, IL13RA2, SFTPC, SEMA4B, PPAT, TAS2R7, PTK6, ISCA2, TSPY2, CACNA1F, DAB1, B3GAT1, TRPV4, SMAD4, IKBKE, SAMD4A, HTRA2, FLT4, DNAJC10, COPS2, WNT16, ADCY3, KCNIP4, CAV1, ITPR1, RBPMS, APOD, KCNA5, UPF1, ZNF318, UPF3A, NTN3, PYCR1, LRPAP1, NOD1, IMPACT, LTA, SLC38A3, AKAP5, KIFC2, HSD17B3, MUSK, NUDCD1, CDH13, TERT, TACR1, USF1, AMFR, RNASEL, MTSS1
Column: pone.0200003.s006.txt--Unnamed_1269

Genes (69): CER1, NME7, PABPN1, MSRB2, AP3B2, PLCL1, IQSEC1, LYN, JAG1, HTR3C, CHRNB1, PDZD11, RNF38, CSH2, KRT1, ATR, PLXNB2, ATF6B, SCRT2, SUGP1, WNT11, SENP2, KPNB1, H2AC1, AGBL4, RPS6KA6, CALHM6, FZD6, AKR1A1, DGKZ, ARHGEF15, MCHR1, CASP8, AKR1B1, FFAR1, CYP2C18, SERPINF2, APOBEC1, GPR34, WNT9B, POT1, NR2F2, CA7, KRAS, SRM, FKBP8, MTM1, NDN, NUP58, PRDX3, TBC1D9B, IFNL2, PHC1, NPY, USF1, PPP3CA, BAX, MISO1, SLC34A1, GRM1, NFKB1, SREBF1, RHOU, PGRMC2, RDH10, CDS1, ZBTB1, BRD3, GPD1L
Column: pone.0200003.s006.txt--Unnamed_1270

Genes (67): PTGS1, FRS3, PTGIR, CREB1, NADK2, NECTIN1, MNAT1, PDE3A, PRMT1, CLN6, CARD8, GATA1, ADM, RPL36AL, FMN2, PAK6, HOXB13, ZNRF1, CTNNB1, ADORA2B, TAS2R13, AKAP5, AASS, HERC1, TRAF6, HSP90AA1, APOLD1, NCKAP1L, NXN, NLRP3, HMGCR, HTR2B, MITF, POLH, IL9R, AP5S1, ADRB2, FGF14, KDF1, APEH, CCT6A, CUL4A, PARP16, DNPEP, CCL4, ELF1, TSPAN12, NCBP2, OR1A2, AP2M1, PGAM5, HYAL2, PDSS2, SMG1, SEMA3A, AP3M1, CYP4F22, KDR, TIMM21, OPRM1, H4C11, SMPD4, ICA1, KY, PRKD2, CTTNBP2NL, CX3CL1
Column: pone.0200003.s006.txt--Unnamed_1271

Genes (70): CAMSAP3, ZHX1, PDS5A, VWC2, AKTIP, FANCA, FNTA, APOBEC3B, ALDH5A1, RLN2, SCN3A, TRIM9, TTC3, MMP9, ERP29, PPARA, ADAMTSL4, ZP3, CSNK1E, ANAPC1, IRF7, NR1H4, SLC35C1, MAP3K4, SIN3B, NEDD4, GRIA4, SOCS2, TERF2IP, TIAM1, EGFL7, ERLEC1, COL11A2, NLRC5, NUDT21, CACNG1, TSPAN12, DOCK6, DTNBP1, HTR5A, P2RY11, MOS, PYY, ATP5F1B, WRAP53, SAG, NR0B1, SEC16A, GAB2, SEMA5B, ATP2A1, LPIN3, CDKN2A, SLMAP, ORC4, CEP104, PGLYRP2, PTPN11, TNFRSF11B, PKN1, KIF26B, DUSP21, IRAK3, CCS, NOL3, APOH, RAB35, SPART, COQ3, CDKL5
Column: pone.0200003.s006.txt--Unnamed_1272

Genes (69): ACP7, GLUL, SRF, PPHLN1, CALR, ABI3BP, AGAP3, ADRA1D, ERCC3, EEF2K, TGFBR1, LTA, CDC34, AGRP, DRD2, CLDN16, IPO5, ARHGEF2, TP53BP1, CHRM3, CLDN8, NPHS1, RBMX, SYTL2, TENM1, GPR156, ATP2B4, ISL1, TFE3, CSF1R, HCK, TUSC3, NUDT1, RUNX3, ZBED8L, IL15, TOR1A, DYNLT1, HIF1A, ATG7, SACK1B, NLGN2, HCRTR2, MIDN, RIMS1, HAND2, NME5, SH2D3A, RPS5, ACOT8, GBX2, KLRK1, CCR7, GHSR, SLC39A4, BMP2, LCMT2, MEPE, NDUFS4, HPSE, CCNB3, DNAJB6, MBD5, SCNN1B, PSMB9, MMP14, C1D, AIF1, ZXDA
Column: pone.0200003.s006.txt--Unnamed_1273

Genes (67): NSD2, ANKRD33, DEDD2, SLC23A1, SLC16A9, STAT2, ESR1, MAPKAPK2, PNKD, IL13, PRAM1, DRC1, ARSB, NEK9, DUSP9, TRPM1, NUP54, CYP17A1, ATP8B1, PTPRO, KCNK2, CADM4, ELFN2, KDM1A, SOX2, RGS16, CDH13, ADCY8, RRAGB, NPAS4, RANBP1, LRRK1, DMRT1, ANKLE2, CCR3, N4BP2, NDUFS2, APBB1, GNAT1, FBXL7, FXR1, CAV2, FERMT1, PLCD3, UBQLN1, ZDHHC18, FGF1, TBL1XR1, RAB34, ADAM21, SLC11A1, CYLD, PIGH, OR52E6, GNL1, NAB2, PLXNB2, PLEKHG5, APMAP, TSG101, GRIK4, NCBP2, CDK5, OR2B6, POLR2E, MAP4K2, HAND2
Column: pone.0200003.s006.txt--Unnamed_1274

Genes (70): FGF23, EIF2B1, PFKP, RPS3, MAP3K15, CD36, LHX1, PGD, E2F6, FYCO1, ATP6AP2, STK11, ISCA2, OR5M11, AIP, BAZ1B, RGPD8, USP11, TBC1D26, OR5V1, TGFBR2, IFT52, PAQR7, ACSS3, JUN, PTBP2, S1PR1, MAPK10, CIAO3, RNF122, ASTE1, OR1F1, MYDGF, HS3ST6, ABCB6, GPT, PPAN, RHOBTB3, BMP2, LTF, DAXX, MAPK8IP2, RGS13, DCUN1D3, PRDM2, COL12A1, CAPN3, SERPINA12, UGT1A1, PRAMEF10, BICDL1, AGO2, ERI1, MAGI2, FAU, ABCA7, GPR15, SMAP1, NDUFS4, SLC3A2, CDH2, BMP8A, KCNN3, SHANK3, SEMA4B, MNDA, CHST11, BLNK, GOT2, CNTN5
Column: pone.0200003.s006.txt--Unnamed_1275

Genes (69): RAB7B, FYCO1, PRKCZ, GYS2, ITGA4, TNFSF18, LMNA, NPBWR2, CA7, PKN3, POPDC1, FKBP1B, SPRY2, NOS1, ARHGAP11B, PSMD14, SAR1B, KCNQ1, TNFRSF8, H4C2, SNX21, THY1, PSEN1, UBE2E1, ABI1, NUDT1, AJUBA, SRRM2, CDKN2A, RAD51, NYAP1, NAPSA, NDUFB2, HMBOX1, PRKACB, GSPT2, VAMP2, SHC4, PLA2G4B, SUMO1, HNF1B, CLASP2, BIRC3, MVD, DNAJC2, SNUPN, NALCN, COX11, SLC44A2, SEMA6A, MYO10, KLLN, ATP1B2, TNFRSF4, SOX8, SMG1, MYB, WFS1, TBC1D4, GLS, ACSM5, DNM2, CNTN1, BTG2, DLG1, RAF1, PTDSS1, GABRG3, FZD7
Column: pone.0200003.s006.txt--Unnamed_1276

Genes (69): PPAT, GRM6, SOCS5, FZD6, NR3C2, LPIN3, ASCL1, SEMA5B, RPSA, RPTOR, RNF166, MATR3, PMS2, TACR2, CBX4, RPS27A, VPS39, CD47, FGF21, CDC25A, B3GNT4, NR2E3, ARFRP1, PPP1R14B, SIRT4, PLCB1, SMAD4, TNFSF15, MAVS, BIRC2, VHL, SERPINH1, AKT1, GABARAPL2, CCT2, SOD2, APOBEC1, HYAL2, ITPKB, FASTKD2, CA9, ADD1, DSEL, NDUFAF5, NTN1, APOA2, AXIN1, PARK7, SELENOS, PSMD14, ATXN1L, SPHK1, RASL10B, CD69, TALDO1, GAB1, ULK1, HACD1, DKK1, DPYSL3, CALM1, PIGK, SLC7A7, TSKS, SOAT2, UNC13D, CD86, FBN2, SSX2IP
Column: pone.0200003.s006.txt--Unnamed_1277

Genes (67): PSMA7, GCLC, PSMB7, DNAJB6, MAPK9, NAAA, COPS7B, CCAR2, CDK10, OTOR, NEUROD1, ADAM9, ELP2, ADRB3, PLOD1, CHEK1, NRG3, WNT10A, PTPRB, COL7A1, UBE2J1, AMPD3, LTB4R, TRIM35, NCOA6, RNF144B, GPATCH8, SYNJ1, AIFM1, GSDME, GPR155, RHCG, ZEB1, HSP90B1, EIF4E, GSK3A, UQCR10, TXN, DST, RNF216, PDGFC, TBX15, RAD51, CHD5, USP16, APOC1, RUSC1, IFT88, AQP5, CCK, BCL3, CORO1C, IDO1, HDAC1, NUP153, BAIAP2L1, PICK1, HTR3A, OR1J2, NKX2-6, PRDX1, DNMT3B, SLC35C1, EIF4A1, IL6R, ACSBG1, DRD2
Column: pone.0200003.s006.txt--Unnamed_1278

Genes (66): RBPMS, SLC22A17, ACOT13, WNK2, TAS2R7, NAXE, LRP8, EP300, IL5, RPL38, SIAH3, CPB2, REV3L, RPS6KA2, CCL13, HP, TENM1, CDAN1, ATP1B1, TNFRSF10A, SEMA5B, BIRC7, ASXL1, RNF152, TMPRSS13, PLGRKT, OR6C2, CCR8, ZDHHC17, PRC1, MS4A2, RPL14, PRKAR1B, CTNNB1, GPER1, PRDM1, CD38, FRY, ASIP, TRIM61, SRY, PIDD1, ADORA1, DHCR24, FOS, ANGPT2, IFT57, F10, EMX1, COG5, NOS3, CCL1, IFNAR1, GAPVD1, SLC25A25, CHMP1A, ROCK2, PIP4K2B, KRAS, NKX3-1, PANK2, C4B, FDFT1, IRAK1, CCNC, CHRNB3
Column: pone.0200003.s006.txt--Unnamed_1279

Genes (65): LMOD3, APOC3, SNW1, RAB3GAP1, GLUL, ERO1A, ALOX5, USP16, GBF1, FOLR2, ECM1, TRIM32, CLSTN3, HCRTR2, CLCF1, GBX2, PAX6, KCNG3, PTN, PIP4K2C, CCL11, ECT2, GPC1, TRIB1, NKX6-2, ATP5MG, MAPK6, GNAT3, PAF1, OXCT1, BTK, C1GALT1C1, VCP, BPNT2, MSH6, UBE2D3, DTNBP1, BIRC6, SPRY2, HK1, CITED2, MBD5, ZIC2, IFT140, TRIM34, GRIN2D, CACNB3, ANP32B, RPL18, MMAA, HNF4A, CNIH1, PLXNA3, CBR3, GHR, STRADB, IQSEC3, GPR6, SMAD2, ADRA1B, RAB3IP, CD3E, IFNG, CERS3, SMC3
Column: pone.0200003.s006.txt--Unnamed_1280

Genes (67): TRAF6, NDN, VAMP8, MON2, SMPDL3B, FAM9A, FANCG, TNFRSF13B, NF2, EBI3, ITGA6, PARP9, OR52I1, NDUFB1, MEF2C, ACVR1, RANBP9, NEO1, IL12B, H4C6, WNT4, WNT5A, FABP7, BZW1, ITGAV, GJA1, NRG1, PPP1CA, ARPC5L, LRP6, RAB3IP, AR, ALYREF, NMNAT1, GSN, AGAP1, PAK2, CRYZL1, MAST1, HDHD5, MRPS17, MYO1F, AREL1, RPL17, OR1A2, MRPS5, ANKRD13C, DDX31, ARHGAP23, CITED2, TCIRG1, CLDN5, CTNNB1, LNPEP, BCLAF1, PPARGC1A, RAB6A, ZFYVE19, CAMKK1, RRM1, CDC50A, GCN1, TAF4, MAMLD1, IFITM5, SRSF7, ACAP1
Column: pone.0200003.s006.txt--Unnamed_1281

Genes (67): ADO, AKAP1, MAP3K14, DPYS, NRIP1, MSMP, STK38L, PKD2, RBPJ, UBA6, TMEM67, SLC9A1, ICOSLG, PPP1R15A, NKX2-2, PSMD7, PTPN5, PMVK, ZSWIM5, GLG1, PTGS1, TCP11, NR2F1, CUL3, GGT1, BTN3A1, MOB2, PLXNB2, MEGF10, TGFBR1, PGF, IFRD1, GFAP, WDR81, AKT1, GAS2L1, CAV2, SRR, TOMM6, RIPK1, DECR1, COL28A1, GABRB1, FOXL2, KCNA6, OR10K2, ENPP1, CNPPD1, MCF2L2, DOCK9, DCUN1D1, ACVR1B, AXIN1, NPAS2, HAND2, SLU7, DNAJC5, PTPRK, PAPSS1, PYM1, PTPRS, RPL24, PTPRR, POLG2, ACSF3, BIRC7, CREB1
Column: pone.0200003.s006.txt--Unnamed_1282

Genes (67): MYL7, VPS35, NR2E1, MAPK14, PLA2G2F, AAAS, SLC25A40, TERF2IP, NDUFB9, AP1B1, ARHGAP11A, KIT, SUFU, IL6ST, PTBP2, MPP1, SLC22A5, DBN1, TBC1D7, CSPP1, ANAPC15, TAGLN3, PITPNM1, C1QTNF1, FEZ2, MICU2, WNT1, NCK2, EHD4, TNFSF14, HEXB, SEMA4B, PTEN, LMF1, EPOR, CATSPERB, DCN, MYOG, FLAD1, DOP1A, SERPINB2, HLA-DRA, INVS, TIRAP, COL4A5, FGF20, KLF1, COLEC12, SNRPB2, FFAR1, OR12D1, CABP2, ANAPC5, NRXN3, TNRC6B, NFIB, TNFRSF10B, SHMT2, INSRR, YY1, NR1H2, SULT1A3, NRP1, RAB23, PRKACA, DLX2, IDI1
Column: pone.0200003.s006.txt--Unnamed_1283

Genes (67): CD163L1, TNFRSF21, ZNF763, AKAP13, CSF1, PTK2B, SLC22A8, MAP3K9, DYNC2H1, MT1B, KCTD5, THOC7, PALM3, SLC2A1, PLEKHA1, RXFP2, H2AC13, DISP3, TLR3, PSMD1, TIAM2, CTSG, EMC4, ZNF451, ATRAID, SIM2, SORT1, IL23A, CYP11B1, COL1A2, PRMT1, AP1M2, TOP2B, PDGFA, SEMA6A, PDE4C, ADCYAP1R1, NBAS, SLC16A1, SLC25A53, SH3RF1, JAG1, RPS27A, IMPACT, GXYLT1, PI4KB, FZR1, MBD2, PDCD10, TUSC2, CCND1, TCEA2, FGF17, NME1, SCX, OR2L8, BICD2, RRAGA, ASB9, PCOLCE2, RBMS3, SERAC1, RAB10, IL18BP, WBP2, ADAM17, NUDT15
Column: pone.0200003.s006.txt--Unnamed_1284

Genes (67): PASD1, MSRA, EGR2, SYK, FOXP1, CLPTM1, GSK3B, NIM1K, CDH23, ADM, SERPINB3, SLC25A12, SLC27A1, TGIF2, CEL, ALS2, DUSP12, LYN, LRRK2, SLCO1A2, P2RX1, PRKAR1A, TOMM40, NFKBIA, VDR, IL32, DOCK10, TMBIM1, RAPGEF1, TNFRSF1A, HRH3, PYGB, DEFB103A, SYNPO2, OR8S1, RAB1B, PLK1, ANXA5, RPL3, B4GALT2, FZD1, RPL12, FA2H, VAX1, PCYT1B, IL4R, HDAC5, CDC23, ABRAXAS2, EPHA8, LCP2, RASGRP1, ANXA2, IQGAP2, SEPSECS, B2M, CDK19, SLC8A1, KLHL12, SLC27A2, PLA2R1, RALGAPB, SLC5A11, OR5AU1, TRIM62, SSTR1, DVL2
Column: pone.0200003.s006.txt--Unnamed_1285

Genes (65): SUPT20H, LAMTOR1, CXCR4, TUBA1B, PEX14, MARCKS, FEZ1, PRAMEF10, TBK1, H4C5, RP1, MAP4K1, NODAL, STMN4, CISH, MAP3K15, BMP2, ZBTB21, ATG4C, TRAF5, SLF2, RRH, RAB6B, KCNH2, APOBEC1, FBLN1, TMPRSS6, PDGFB, GRB2, MAP2K5, ST6GAL1, LVRN, ZBTB38, CRY1, RAB19, RUNDC3A, PPP1R16B, TAF1, SLC4A3, CDH13, CHST7, RHOT2, SETDB2, RPS6KA5, JARID2, NRCAM, GLRB, ARRB2, PIN1, MAPK14, HOXA7, YIPF5, ARHGEF18, CMPK1, LAMC3, DRD2, BOC, ARPC4, OR9G1, NOX4, EPYC, MME, HILPDA, STAMBP, DYRK4
Column: pone.0200003.s006.txt--Unnamed_1286

Genes (67): ESR2, CRY1, P2RX3, MRPS10, NUBP1, RNF223, SEMA6B, DAPK2, PPP1R13L, TLR6, COLQ, NPHP1, ALPL, TRA2B, RAB22A, PKIA, VAMP7, GJB1, MIB2, LDHAL6A, ME1, TRPC6, HYKK, MAU2, PTPN1, DDRGK1, NDUFB3, SERPINB12, SUV39H2, MKS1, FBXO31, VPS26B, ROBO1, FTO, OR52E2, GCLM, NSMF, MAOB, H2AB1, PTGIR, NKD2, SERINC2, PIP5K1A, ZC3H12A, IL15, VDR, TBC1D4, MOV10, ADRA2C, GRHL3, ELK1, CAVIN1, GHRH, CRLF1, DDX59, HNRNPK, MGRN1, LSM1, MAPK1, PRKCQ, CCN6, HMGCR, SPAG1, WAPL, SLC5A9, MAGEA2, ESRP1
Column: pone.0200003.s006.txt--Unnamed_1287

Genes (66): ABL1, PUDP, PRM2, KCNMA1, BRAF, FADS2, DENND5A, RHOB, KLRC1, OR11H4, PADI2, ACSL4, EHF, SET, MAPK8, RYK, GTF2H1, PLD2, GBP3, TNKS, EFNB2, VAT1L, DNMT1, MAP2K1, CPB2, RASD2, MTM1, MT3, ASNS, CTF1, H3C11, CD36, MAST2, RSF1, SQSTM1, ARHGDIB, PNLIPRP2, SMAD4, SPG11, TBC1D3H, CCNH, SCARF1, INA, LMO1, OR4B1, ATG14, UCHL3, MYOCD, ACSL3, PEBP1, AURKA, SMAD3, TOR1A, CHEK2, ARNT, NKX2-1, MRGPRG, TOM1L1, RNASEH1, OSTN, PLEKHA1, PIWIL2, DENND2B, DKKL1, ACTL9, EPM2AIP1
Column: pone.0200003.s006.txt--Unnamed_1288

Genes (66): CMKLR2, PACRG, MRPL20, BCOR, SNRNP70, PTCH1, IGF1R, TTC5, CLTC, ADA, GSK3B, HOMEZ, DLG2, NOS1AP, PGK1, IL33, ESCO2, MAVS, MRPS9, NOS1, RYR2, BDKRB1, IL10, OR4Q2, ROS1, PRMT7, CYTL1, OR13C4, GAL3ST3, REG3G, RAB27A, MLH1, NCOA6, CFHR5, CD72, BRAF, ACER1, PSMD9, TIMP3, MYOZ2, CHAF1B, TBC1D26, LRRC38, H3C1, PITPNM3, TCEA1, KIF14, PRKACG, CASP8, C5AR1, FBLIM1, PTTG1IP, JADE2, CCL18, CAPN1, RAB9A, ADRA1B, RAB7A, LIG4, ATP8B3, CDX2, LAMTOR2, EEF1A1, MIF, RAPGEF2, S100A10
Column: pone.0200003.s006.txt--Unnamed_1289

Genes (66): VPS28, INO80, CTPS2, PDP1, TPR, CAMK2D, CD86, MAP4K2, ADORA2B, ZGLP1, ERCC2, CD109, MOCOS, LRRC4C, TNFAIP3, RPL11, HES5, XIRP1, USP31, ATP1B3, DBNL, SLC27A4, RANGRF, LYST, FOXA1, IRAK3, GNMT, VPS37A, CCKBR, PPP1R1A, CCNT1, CIMAP1D, RC3H2, CLNS1A, CUX2, CUL7, GPR3, GPC6, HIC1, TUBGCP5, RETN, DLL1, MAN2A1, PYCR2, TOM1L2, CHPF, KMT2E, IFI30, DTX3L, CA6, MIER1, MSN, PPP3CA, TLR8, APC, NRBP1, DVL2, PRRC1, FGF4, NCAPD2, HAPLN2, COL2A1, NUP98, CST8, APOB, METTL3
Column: pone.0200003.s006.txt--Unnamed_1290

Genes (66): CBFA2T2, CD226, HBZ, USP17L2, RAB2A, ALAD, IKBKE, PLCD4, AVPR1A, KIF3A, GPR32, INPP5B, PSME3, GGT7, ITPKB, SLC30A8, FLNA, NLRC5, CIB1, LRRK2, ELOVL7, CTNNA1, ADAMTS7, ENDOU, CEBPB, PRAMEF4, SOX2, PF4, WNT6, CREB3L2, ENKD1, TMEM127, TMOD4, ARHGAP44, RNF135, ZMIZ1, HPCA, GABRA5, ARHGAP21, MTERF4, HTR3A, ZAP70, S1PR3, FKTN, DEPDC1B, BRCA1, PSPN, KSR2, CEP250, KCNC1, NKX3-1, DEFB132, NDUFS1, TTC7A, SND1, PDE4B, CTCFL, OR8J1, PSMD12, TSKU, GNA11, CALCA, FLRT3, AMT, G6PC2, MRPS18B
Column: pone.0200003.s006.txt--Unnamed_1291

Genes (67): CANX, TP53, IL18, USP25, HOXB6, NRG3, PHYH, NECTIN3, CTDSPL, PDCL, OR10T2, GAD1, ATP2B2, MCM9, INHBB, PIWIL2, ZNF559-ZNF177, OR51E2, AICDA, MAPK7, DNAH3, DNAJA1, NDUFA8, NR0B2, PSMA6, RHCG, EXOC7, SMO, TRPS1, JARID2, CNTF, COMP, PSMA5, ADGRD1, IL3, CX3CL1, PRKCH, PANK2, BCL6, SRSF7, VAMP7, CBS, DNAI2, KATNB1, TBC1D10A, MYL7, SORT1, KCNJ1, MAGEA2, NOS1, UNC119, PEMT, PKD2, DDR2, RPS19, DERL2, CCNE1, IL17F, TFAP4, CMKLR1, FCER2, RPS6KA2, TIAM1, GOLGA4, TSC22D3, VSIR, PIK3AP1
Column: pone.0200003.s006.txt--Unnamed_1292

Genes (66): TAF1A, ATP6V1C1, NME6, STRN, CD3E, REL, PLPP4, AGRN, MYO5B, BCL6, KCNE2, MFN2, GABBR1, HS6ST1, LRWD1, P2RY11, ITGA6, ERCC5, CHERP, GPAT2, LNX2, OR9A2, KIF1B, SRSF6, TP53, CD80, LRP8, RPL23A, ABCA4, CALR, TMEM109, CASP1, LMOD1, ACSM4, BAG2, RAB5A, C1QTNF1, TRAF2, PARM1, MYCL, SYVN1, MSH2, ETV2, HOXB4, KRTAP19-4, RSPH1, CACNG3, PLA2G7, PYGM, WFDC3, ORM2, CSF1, NCKAP1L, MAVS, LEP, NET1, YWHAH, KIF3C, NLRP3, CAPN3, PEA15, RASSF7, ELK1, SLC11A2, CTDSP1, OR9A4
Column: pone.0200003.s006.txt--Unnamed_1293

Genes (66): PKD2, ITSN1, MAGI1, PPM1N, TBC1D10C, SYVN1, SLC26A6, PML, SIRPG, GNAI3, CALM1, UBE2U, ARHGEF15, PEX10, ADAM9, BLID, PHLDB2, PNLIP, PAK2, GPR135, TNFRSF10B, IDO1, COL6A2, SH3BP5L, CTSC, IST1, ZC3H14, RAB18, MAPRE1, NPBWR2, TNFSF8, DNAJC13, ASXL1, NUFIP1, NASP, MLC1, OPN3, INHBC, FCGR3A, PPT1, LHX3, PARP3, EIF2AK4, GRIK2, APTX, GNAI2, RAP1A, CSF1R, SKIL, C5, ARFGAP2, EDA2R, TMBIM6, GSTA1, AKR7A2, GARNL3, ZMYND8, SMOX, ADAMTS12, WWOX, SVIP, CASP3, OR5H2, CIB1, GALNS, ARHGEF10
Column: pone.0200003.s006.txt--Unnamed_1294

Genes (66): HAUS4, AGXT2, SEC13, GRM3, BCAP31, IRAK3, PTGS2, UNC119, EFNA2, POPDC1, SLC43A1, ABL2, PSMD4, PLS1, HEMK1, DR1, LHCGR, KIF22, AP1G2, ATP6V0A1, CSDE1, OR5V1, INPP5F, CITED1, MYO1H, FLOT2, MYO10, PPP2R2A, KNTC1, PFKP, DAP, HOXC11, KATNB1, NODAL, FOXA1, DGKI, UBE2F, PRICKLE1, CDH3, PIK3CA, MAP3K7, TNFRSF11A, CDK6, FYN, CHRDL2, XK, ADCY6, TCIRG1, MAPK10, STAT6, S100A1, CAST, TFPT, FNIP1, WWTR1, KIF18B, AMOT, APOBEC1, GAST, SFRP2, RCHY1, BAP1, GATD1, CLTA, CRTC3, RAB35
Column: pone.0200003.s006.txt--Unnamed_1295

Genes (66): ASS1, UHMK1, BST2, APOA5, APOBEC3C, EVL, CD27, SLC37A4, TOPORS, NARF, TRIM38, ATP13A2, SET, DGKD, MIXL1, TNNI3K, GHRL, ABCB4, MBD3L5, CYP4B1, AATF, THBS4, PQBP1, CCL15, CTHRC1, NOD1, MYO3A, KCNK15, HPS6, FRS2, TDRD3, FHL2, IGBP1, TPP1, ZBED6, ZP3, ROBO1, ITGAM, OR2B6, ATP6V1A, PSMA8, ARL14, DBF4B, GNG13, SP100, BCKDK, TRPM4, FTMT, DEFB103A, TAS2R42, BTF3, COG1, DBT, IL33R, TRIM62, SOD2, TLR3, SH2B3, RMND1, SMO, OLFM4, OR2AT4, MAD2L2, RC3H1, PPT1, ADK
Column: pone.0200003.s006.txt--Unnamed_1296

Genes (67): NANOS2, IL21, PSMD11, PTGDS, ADCYAP1, HYAL2, PLA2G4E, MRPL10, TRIP12, RXRA, OLFM2, MYH13, STAT5B, MYOCD, IGF2BP3, AKR1B1, SNX9, GEMIN2, KNG1, DENND4C, RFPL4A, HLA-G, UBASH3B, UHMK1, TJP2, PNPLA6, TRPM2, LAT, CAMTA2, STK25, GPR161, CELSR2, HLCS, RAPGEF2, CHD3, ODF2, GPC3, AGRN, RNF34, CD69, NDOR1, HCN2, CENPF, OR2A25, CATSPER4, GRB2, YWHAE, GNAO1, RAB11FIP2, PDX1, FGF23, PKP4, SRRT, WIF1, RASGRP2, NLRP1, FGF16, PTPN6, ANXA6, APLN, PKD2, SNX10, CD276, MYO15A, RND1, CCDC62, ROR2
Column: pone.0200003.s006.txt--Unnamed_1297

Genes (66): RS1, CMPK2, LRRTM1, HCN4, GTF2F1, SLC12A6, RIPK1, NR6A1, F2, ALOX12, GADD45GIP1, PARP1, SORT1, SERPINC1, SEMA4F, AHI1, OTUD7B, FADD, RARG, ATP2A2, GALR2, RAD51D, LSG1, SRP68, ULK1, PSMD13, TRPC5, NLGN3, TGFBR3, SMARCA4, PLA2G4D, RAP1GAP2, AKT1, STX5, CAMK2A, SYT16, BMP5, LARP1B, AMFR, IRF7, KIF26B, NDST1, RFX6, F2R, GPR27, CDKN2A, SASH3, GAP43, CD38, PTPRK, OPHN1, MYOM1, MRS2, CPLX3, MOB2, RPS23, PXN, GPAM, CTNNA2, TYRO3, HACL1, BCL11B, PLCB1, RAD50, CDKN2B, OR5K2
Column: pone.0200003.s006.txt--Unnamed_1298

Genes (65): PKD2L1, TPRN, SH2B2, NCOR2, ATP1A2, TBC1D16, TSPYL2, OR1J2, CDC20, TBR1, RFC4, ITGA2, STAT1, NTRK2, THNSL2, GPRASP3, TMED3, NR5A2, CASQ2, ELK1, ARHGAP25, TMCO6, CDK10, FLOT2, OPCML, MAFA, NMB, CYP17A1, MYO3A, SERPINE1, RHAG, GSTM5, KIR3DL1, GBP5, ACIN1, CTSO, HES5, CACNG4, TSPAN10, MAP2K7, GTF2H4, NDUFC1, TNFAIP3, MPZL2, DELE1, ERLIN2, FHIT, AVP, VRK3, PDCD2, PSMC1, GNAI3, SNX4, TBX18, PSMF1, CD3E, CENPU, DNAJC24, PLCH2, ORC5, SNW1, QPCTL, NCBP2, ATG7, LHX8
Column: pone.0200003.s006.txt--Unnamed_1299

Genes (66): KCNC3, RBIS, IL36A, SIK3, CARD9, VPS4B, BDKRB2, SHQ1, RALBP1, HSPA5, LBP, IL6ST, TSPAN5, ILK, TBX3, IRAK1, GCNT2, APEH, CHML, MMP24, RYBP, ZFYVE9, PAFAH1B1, LIPT2, NEIL1, KNL1, CRY1, ITPR2, SLC44A4, LHX1, TSPAN6, FRZB, TSC2, BTBD8, ALB, HS6ST1, KRT14, GABRR2, BNIP2, ARHGAP42, TLN1, ACADVL, EXOC7, STING1, CASP2, ODAD1, SMAD5, INSL3, RPS6KA1, AP1S2, CYCS, CUL1, GALNT15, SFRP2, ACKR3, BOLL, SUZ12, ALDOB, PLBD1, TASP1, TCAP, PLK2, TRIM74, GPD1, GAPT, CADM3
Column: pone.0200003.s006.txt--Unnamed_1300

Genes (65): SRPK2, CDX2, FTCD, PARK7, YOD1, HARBI1, DNAJC14, SSH2, PRKACB, TIMP1, PCBD1, OPRD1, TRIM7, PDCD2L, DDO, SMAD6, FAM3C, RSL1D1, IL33R, LPIN1, KRTAP20-4, RNF103, ADCY6, FN1, ADRA2C, RBPMS, SIGLEC9, P2RX6, ZNF280D, CHIA, EPHA1, NDUFA13, ARHGEF3, ARHGEF18, OTULIN, EIF2A, ABL2, IL6ST, PANK2, PSME2, MECR, CD19, SEC31A, MAGED1, HADH, RALB, RAB7A, PLCB3, JTB, PGRMC2, SEPHS2, HES6, PSAP, SRC, TOB2, MFF, LIN28B, ADIPOR2, SNAPIN, NOBOX, ANXA3, CFLAR, G3BP1, RXRA, ADPRHL1
Column: pone.0200003.s006.txt--Unnamed_1301

Genes (63): TP63, PIH1D1, PTGER2, NR1D1, CSNK1A1, UBE2A, PLA2G1B, PAM, SLC9A1, RORB, UBE2W, H3C1, HNF1B, EPHB1, RPL26, CPEB2, EDC3, ZSCAN5C, CREB3, ADIPOQ, ZFAND6, ADORA2B, GPC4, LIMS2, CDK1, NECTIN3, FOXA2, GPR150, CNIH3, RYK, CD55, PSMB1, LDB1, KMT2E, PLXND1, MYO1C, SSTR1, DOCK2, GNAQ, OMD, LHX8, CCT6B, TRPV4, DENND6A, CA5B, UBE2T, PSMD10, DUX4, NRP1, PI4KA, CLASP2, MDH1, ST8SIA3, BBC3, MAS1, CCIN, TRIM67, CACNA1H, RRAGA, MFNG, TRIM59, CD3G, SDF2L1
Column: pone.0200003.s006.txt--Unnamed_1302

Paper: PMC6049916 (part 138 of 145)
